Paper: PMC8128910
Source: Rummagene, which extracts columns of genes from supplementary tables. Genes are given as human symbols even where the study used another organism, and not in the table's order.

Column: 41598_2021_89921_MOESM3_ESM.xlsx-Overlapping_genes_-_Host-Top_expressed_overlapping_genes_across_MOIs_-_Host
Caption: of the top expressed genes remain the same across the three MOIs. The top **2**  Supplementary File 2
Genes (12): ACTB ACTG1 CANX EEF1A1 ENO1 GAPDH HSPA8 MT-CO1 NPM1 RPL4 RPS6 TGFBI
